Paper: PMC10927850
Source: Rummagene, which extracts columns of genes from supplementary tables. Genes are given as human symbols even where the study used another organism, and not in the table's order.

Column: 213_2023_Article_6505.nxml-Table_4-Gene
Genes (8): CASP5 IL10 IL18 IL1A IL1B IL6 NLRP3 TLR4
